Gene lists read by software from the paper's tables and supplementary files (Rummagene). Names were converted to human gene symbols, whatever the organism studied; row order is not kept.

Genes (9): AFF2, ATXN10, CNBP, CSTB, DMPK, FMR1, FXN, PPP2R2B, TWNK
Column: 1471-2105-13-S4-S3.nxml--Disease_code
Caption: such sequences (See Additional file 1) and analyzed them using TReaDS. Data in table **11**  Table of pathogenic in/dels in Homo sapiens from dbSNP and covering fuzzy tandem repeatsCFTR/MRPOTCHS mitochondrionNSDHLGJB1SLC16A2SLC6A8CACNA1FFLNAKCNQ2

Genes (9): FBXO11, IRS1, MED15, NFAT5, PALM2AKAP2, POU3F2, PRDM10, PRDM8, USP7
Column: 1471-2105-13-S4-S3.nxml--Gene_code

Genes (9): AFF2, ATXN10, CNBP, CSTB, DMPK, FMR1, FXN, JPH3, PPP2R2B
Column: 1471-2105-13-S4-S3.nxml--Gene

Genes (9): CACNA1F, CFTR, FLNA, GJB1, KCNQ2, NSDHL, OTC, SLC16A2, SLC6A8
Column: 1471-2105-13-S4-S3.nxml--Gene_Protein

Paper: PMC3303744
